Gene lists read by software from the paper's tables and supplementary files (Rummagene). Names were converted to human gene symbols, whatever the organism studied; row order is not kept.

Genes (17): CRKL KLF11 VAC14 TCF7L1 IL4 RBBP4 SHC1 EZH2 RERE MYB ONECUT2 WDR37 SOX2 OSTF1 DNMT1 FSCN1 VEGFA
Column: genes-12-01677.nxml--Target
Caption: assessed by usage of TCGA breast cancer data. As listed in Table 1 and **Table 2**  The expression correlation of miR-429 with its predicted binding target genes in breast cancer determined by starBaseXIAPREREBCL2CRKLDNMT1EZH2HIF1AHOXB5IL4MYBMYCPTENPTPRDRBBP4SHC1FSCN1SOX2SP1ZEB1TIMP2VEGFABAP1KLF11ONECUT2RASSF2ZEB2DLC1WASF3RASSF8WDR37ZFPM2OSTF1KLHL20RIN2VAC14ERBINELMO2TCF7L1MALAT1

Paper: PMC8620399
